Paper: PMC12524375
Gene lists read by software from the paper's tables and supplementary files (Rummagene). Names were converted to human gene symbols, whatever the organism studied; row order is not kept.

Column: ijms-26-09803.nxml-Table_1-Gene
Genes (7): BAX CDH1 CDKN1A CDKN2A GAPDH PTEN TP53
